Paper: PMC12276184
Gene lists read by software from the paper's tables and supplementary files (Rummagene). Names were converted to human gene symbols, whatever the organism studied; row order is not kept.

Column: 18_2025_5782_MOESM1_ESM.xlsx-up_FC_1_5-gene_symbol
Genes (131): VMO1, EIF2S3B, GDF1, SERF1A, ANKRD46, SEMA5B, GNG2, BTBD8, KLHDC1, TCEANC, C8orf44-SGK3, TMEM74, ETV2, PLCB1, ERV3-1, LBX2, AVP, GRIP2, C1GALT1C1L, CGAS, ZNF117, LRRC70, CUZD1, CLNK, PDE7B, KRT83, DGCR6, VPREB3, GCSAM, SMIM10L2A, PCDHGA9, MMAA, CPNE9, LST1, SATB1, TEX9, LRRIQ3, ISL1, DOCK4, STMND1, EVX1, APLF, LRRC69, DNAJC28, CLEC17A, FOXN4, GUCA1A, VTCN1, TICAM2, PNMA2, EXOC3L2, MSANTD1, WAS, RGPD3, RGS6, NHSL2, SLC13A4, CT45A10, SYNPO2, VAX2, SETDB2-PHF11, ZHX1-C8orf76, CATSPERE, DOCK8, CRACDL, DCST1, PCDHGB1, PAPPA, SGIP1, ETV1, CCNI2, ZNF843, TSSK4, TMEFF1, CALCRL, ITGA1, LYL1, PEDS1-UBE2V1, NR3C2, GPRASP2, CORO7-PAM16, TNFSF13, NUDT7, KCNT1, STXBP6, GSTA4, CCSER1, IFIT3, HYKK, TLR1, TSPAN2, SPATC1, GPR18, APBA1, LSAMP, CCDC63, KCNE4, EDNRA, AKR1B10, FAM209B, C8orf88, CARF, GMNC, C17orf107, PIWIL2, SYNJ2BP-COX16, CCDC39, CT45A1, WFDC2, OR51M1, SMIM22, FGD2, CFAP97D1, CFAP298-TCP10L, SLC22A4, CIBAR2, KCTD16, MDH1B, ADA2, SERPINI1, TRIM22, IL1RAP, SPATA17, ADRB1, FAM178B, BIVM-ERCC5, PCDHGA7, TNFRSF9, SCEL, LIN28B, JAM2

Column: 18_2025_5782_MOESM1_ESM.xlsx-down_FC_1_5-gene_symbol
Genes (168): NXPH2, POU2F3, MUC16, DPY19L2, TMOD4, LENEP, CLEC4A, ST8SIA1, CGB7, CBR3, CTF1, CHURC1-FNTB, IGSF1, CRYBB3, H2BC15, ERVV-1, DCDC2B, SFMBT2, ACR, CTSS, PKLR, LHX1, CD7, PEX5L, SHC4, KRT9, LDLRAD2, MMP24-AS1-EDEM2, RAD51, CD300H, TNFAIP8L2-SCNM1, TH, CARD9, DNAH11, CIDEC, NR5A1, TMPRSS7, TEKT2, PTGES3L-AARSD1, PLEK2, LYPD1, SULT1C4, LHX9, TMEM191C, RAET1G, KCNJ5, ANKK1, ELMO1, LRRC26, KRT6A, FBXO24, H2AC7, DLGAP3, TAT, RIMBP3B, NUTM1, MUC2, EVC, TXNRD1, MUSTN1, NPAP1, TYMS, IDO1, HSFX3, SERPINF2, IGFL2, SYT11, DNAH5, BCL6B, MCTP1, CMYA5, HCLS1, LGALS4, CCR6, CCDC87, IHO1, PRSS48, B3GAT1, MUC13, ZNF454, SLC51A, MAPK10, CSNK2A3, NCCRP1, LCT, CD5, EFCAB13, HAAO, PTPRCAP, GEMIN5, FAM3B, CFAP144, GPX2, NHERF4, KRT86, SMCO3, SLC2A9, NUAK1, CYP11A1, SERTAD4, IGFALS, SOX6, KRT15, TTC9B, APOBEC3A, PCDHB9, ZMAT1, CLUL1, AURKC, SPINK8, DKK3, H2AB3, MROH7, TIE1, TMEM238, PIWIL4, LRG1, NRIP2, GRN, SERPINB7, RIBC1, TAF1L, KIF14, TPTEP2-CSNK1E, OR2A4, PPP1R1B, GJC2, CHST5, CARD14, SPNS3, SLURP2, PRDM6, C4B, CABP4, RAPGEF4, GOLGA8F, CD200, OR52D1, CCDC148, TAS2R20, SLC30A10, NIPSNAP1, ZNF347, TSPOAP1, C4A, IL32, SPATA21, PCDHB14, H2AC13, MUC5B, ST3GAL3, ST8SIA6, TMPRSS9, CEACAM5, ARL2BP, PTPRR, ISM2, SPATA1, VLDLR, RASGRF1, TREML2, HTR3B, BCL2L2-PABPN1, MAB21L4, CPXM1, SPI1, DCT, TAS2R14

Column: 18_2025_5782_MOESM3_ESM.xlsx-PLEK2_RIP-Gene_Symbol
Genes (1342): ANXA5, C1QBP, FAM162A, ERH, KPNA2, SEC23B, PACSIN2, MAPRE2, PDAP1, MYL12B, DNTTIP1, N4BP1, H2BC5, FLNA, PDCD6IP, TUBA1C, PHGDH, RIOK3, MRPS21, RBP7, VDAC3, PTPA, FRAS1, BLVRA, TBCD, HECTD1, PHB2, ESRP1, RTRAF, DPF2, EIF1B, CLIC1, SLC25A5, SRA1, CBFB, DNAAF5, CDK9, EDC3, GTF2F2, TFAP4, WDR74, ANP32E, GFPT1, WAPL, EPS8, SHMT2, PPA2, MRFAP1, PSMB2, PSMB5, HNRNPC, NDUFA8, DDX1, LLGL2, GCN1, DIDO1, RAB11A, RHOC, H2AC21, LGALS3, SF1, EIF4A2, PIP4P1, WWC1, EPRS1, NOP58, NRDC, PARK7, PSMA7, MYL12BP2, YBX1, USP10, DAPK3, H2BC15, ITPKC, DDB1, MTCH2, LYST, ARL1, PBK, DYNLL2, SUPT16H, EFTUD2, ISYNA1, GSTO2, COPB2, GSTP1, AAGAB, UHRF1, TRIB3, EFHC2, H3-5, RFC2, HNRNPD, ARHGAP29, MAP2K7, PPP6C, EIF4B, IER3, KPNA6, NONO, H2AC4, SARS1, DDX21, VAT1, SERPINB1, LMNA, C9orf78, DDX17, HSPA9, DYNLT1, RBM8A, TES, CLUH, WDR1, ARPC4, CTH, COX6C, PMPCB, NUCLEOLIN, DARS1, NSUN3, GBA3, PUF60, SUB1, RBM3, PALLD, KRT19, EEF1A1, MYH9, FEN1, MICU2, CRABP2, ARHGEF2, EIF4G2, CIRBP, AEN, KGD4, PHKB, C16orf96, SF3A2, COX4I1, AP3M1, PCLAF, FAM186B, SERPINB5, SH3RF2, BEX3, CDCA8, GNL3, EIF6, NCAPD2, SNRPD3, CLTC, CSMD1, FBXO2, PKM, UBE2H, CHAF1A, LONP2, DUT, LRRC59, SF3B3, USP11, RNF114, SPTBN1, CCT7, RPS11, MAGI3, CYRIB, VPS4B, PFN1, TXNRD1, APBB2, OPHN1, ACTG1, NANS, MARCKSL1, ILF3, RAB10, UCK2, CCT6A, HSPE1-MOB4, PJA1, FXR2, AHCY, RPL36A-HNRNPH2, SNRPD2, S100A13, SND1, SRP68, VARS1, BCAS4, PJA2, APEX1, USP14, NOLC1, TJP1, POLR2C, TNPO1, TARDBP, H4C8, PUM1, DNAJB1, ANXA4, HERPUD1, PRAME, DDX56, TRIO, TUBB4B, AP3B2, TRMT61A, STK39, CDKN1A, HNRNPK, PMPCA, RPF1, NDUFS2, CPOX, PRMT1, ABCE1, SYTL3, ATP5MJ, ACTN4, COPZ1, OSTF1, GNPDA1, HNRNPH3, GSS, PSMB6, IER5, EZR, EIF5B, DDX39A, COX5B, DNAJA1, TXN2, LARS1, PPP1R13L, EXOC7, TOP1, KLF2, MCM2, ZFYVE9, PPM1G, RBMX, RBM28, H2BC17, FIP1L1, HMGB2, PRKAA1, ACACA, SORD, AAAS, PSMB4, HP1BP3, MCU, MRPL34, CTDP1, EIF3K, ADAR, RAB1A, HSD17B4, RAB2A, SNRNP70, PRMT5, PPP3CA, TRAP1, PSMD10, GARIN2, FAM50A, H2BC18, PHF5A, CTNNA1, MTHFD1, ANXA3, EEF2, NQO1, TP53, UQCRC1, POLR2B, PFDN6, AURKB, PCNA, CALM1, PLIN3, SPIN4, NCBP1, UBE2C, TACC1, ARHGEF1, IPO9, LGALS1, SUPT5H, RBM22, SFN, PDLIM7, MYO1C, HDHD5, TERF2IP, CPT1A, DDX6, NDUFAF3, BMS1, SLC25A3, RAE1, YLPM1, NSUN2, HNRNPA2B1, YWHAE, UBFD1, MRPL42, PAFAH1B3, DLST, ARIH1, CRK, HNRNPUL1, FOSL1, H2AX, CRTC3, MRFAP1L1, SHC4, ERLIN2, CCT5, ZRANB3, BAZ2B, SERPINB9, YME1L1, KIF5B, H2BC7, FBXO11, MRPL35, CDT1, UBE2O, PAFAH1B2, SEPTIN9, YPEL5, ID2, NUP188, H3C1, DNAJC11, SNRPC, LMNB1, FOXK1, RNPEP, H4C12, AARS1, MTHFD2, OGA, DSTN, HNRNPF, CIAO1, SNRPF, TAF1D, PYGL, TUBA1A, C11orf58, WBP2, NMD3, SMARCD1, MATR3, SFR1, CDC20, TUBA1B, ATIC, AP1S1, ZMYM4, ARF4, DKC1, DNASE1, HLTF, PGD, ACADM, TSC22D1, NPM3, HPRT1, SRRT, NUB1, CLTA, RACGAP1, GLO1, TUFM, NDUFAB1, NUDT21, SF3B2, DUSP4, POLR1C, UTP11, TALDO1, SKAP2, GNB1, GNAI3, TRMT112, POLR2A, KLHDC4, ELOC, TUBB6, FUBP1, PSMD3, KPNB1, KARS1, MRPL19, TACC3, MAGOH, MCL1, FAM241B, G3BP1, FUS, SYAP1, PTBP1, PLEC, GTF2F1, RFC4, HGS, HSP90AA1, MAP4K4, ESD, HMGB1, ABHD10, GRHL2, ACTR3, ARG2, THSD4, NUP160, CFAP298-TCP10L, EDF1, PSMA3, OTUB1, MRPL52, COPG1, P4HA3, SDHD, RPS4X, SF3B4, NDRG1, DHX40, RPL18, TCAF1, MRPL38, FH, H2BC12, MRPL40, KLF17, PSMD8, GALNT18, CLNS1A, MRPL50, DNMBP, UTP18, PRKACB, CKB, TSR1, KDM1A, NDUFS3, PGK1, MRPL27, CORO1C, BNIP2, TRIM25, HSPB1, NUP37, CHEK1, KHDRBS1, NDUFS5, VTA1, RAD21, ARHGDIA, RHOA, KIF20A, RMI2, TPM2, SLC25A25, NOSIP, CAPZB, YWHAG, PRDX5, ZWINT, PEBP1, TSPYL1, PDE12, MED25, DAP3, RNGTT, WRAP73, HIF1A, NDUFA10, ACOT9, CAPRIN1, PRKAR1A, SDCBP, PNN, PSMC2, CALCOCO2, PSAT1, LASP1, SPIN1, CDK1, NGDN, COX7B, YWHAQ, GLUL, POP4, SLC9A7, UNC45A, ANXA2, DNTTIP2, H1-4, PLK3, PIGK, ATP5PB, VDAC1, ACBD3, PES1, GATAD2B, BCCIP, KRT7, SMNDC1, UBA52, VASP, ADRM1, TOP2B, ADNP, MAP2K1, FXR1, DCTN1, MFAP1, RPL11, PRPF8, MAPK1, RGS2, CAP1, MGST1, H3C10, NOAZFP, HK2, SNRPA, ECHS1, LAS1L, H2BC14, ARF1, MRPS28, ACO1, GBF1, PTRH2, RAC2, PDP1, PTGR1, AATF, SEC16A, MAGEA3, ARF5, PAICS, RANBP9, SAP30BP, ARC, JUP, NIBAN2, DDX47, YTHDF2, PPID, ID3, AKAP12, AP4E1, PSMF1, XRN2, PLK2, BTG3, UBE2I, NOL11, ABCF3, PSMD14, PRRC2C, MSH2, PRDX6, GOT2, EIF5, PSMA4, NPEPPS, RPL37A, MTHFD1L, COPB1, TRMT10C, ANKRD37, MAP1LC3B, NDUFB6, KIF22, PREPL, RSL24D1, PARP1, KLHL11, FPGS, BZW1, ACTN1, SDE2, EIF3B, FDFT1, WARS1, SUPT6H, RACK1, TXLNG, EMC2, GHITM, EIF3E, H1-2, MDM4, RPS27L, NSD1, G3BP2, EIF2S1, H2BC4, SAXO1, DGUOK, CPSF1, TAF15, ZFP36L1, AP2B1, CCNB1, IMPDH2, GSE1, SNRNP200, CAPZA2, GPKOW, KIFC1, SRRM2, NSUN4, SLBP, IST1, PSMD1, GABARAP, SAP18, YARS1, EIF2B2, PTP4A1, VCP, PDLIM5, KDM5C, H3C13, TCOF1, ARL4D, FKBP4, STAU1, VPS28, GNAL, CTBP2, H2AC11, CATSPERB, INCENP, DDIT4, SH3KBP1, RAB14, CTPS1, HMOX2, STX3, CKS2, SNRPB, HNRNPM, XRCC5, METAP1, FARSA, SEPTIN11, ASMTL, HUWE1, EXOSC2, LSM6, UBAP2L, TSLIG3B, STXBP2, H1-10, CAPZA1, MAPRE1, HNRNPAB, TPX2, COX7A2, TIMM22, HBS1L, RNMT, MRPL44, HADHB, DPM1, GGNBP2, NDUFB4, DDX5, NDUFB9, PRKDC, CCT4, NTMT1, DDX24, AP1B1, MRPL14, HNRNPH1, DTL, NPM1, CSNK1D, DUSP6, SEPTIN2, ECI1, ARPC5, ANKH, FHL2, CHMP4B, SRP54, PCDH11X, H2BC11, EHBP1L1, MPHOSPH6, WDR43, UNG, HMCES, PHLDA2, DNAJA2, KRT18, FNDC3A, PYGB, PSMB7, PSMD13, PRPF6, CNBP, SYMPK, TMEM220, DYNC1LI2, EXOSC9, NASP, DNM1L, HPF1, EIF4G1, JPT1, PYCR1, EIF3D, PLEKHB2, PAIP2, NRL, NHERF1, GTPBP1, MAT2A, PPAN-P2RY11, XAB2, HEATR5A, RPL19, RUVBL2, HAT1, SPAG9, IARS1, EBNA1BP2, BUB1B, H4C5, ASAP2, DIS3, RAB11B, RFC5, SRSF10, LIMA1, AKAP8L, GART, DSP, GLT8D2, VCL, BNIP3L, GLUD2, MRPL16, ARID1A, CCND1, WDR82, YWHAB, ALYREF, SS18, PCDH11Y, GNAS, MRPL22, CAST, CDC42BPB, KPNA1, MDH2, HTATSF1, ATP5F1B, SMOX, COX5A, AHCYL1, H2BC21, BAG3, DYNC1LI1, SAR1A, ELAVL1, OGDH, ASNS, VPS35, KIAA2012, CCT2, MCM4, CUL3, RAB7A, BUD31, GTF2B, RPS27A, SRSF3, KYAT3, KLF6, TRIP11, ENTR1, NFYA, TRPC4AP, MGST3, H2AZ1, ATF3, MOB1A, H4C1, NAA50, RCC1, NOC2L, USP39, TTK, YTHDC1, ANXA7, AGAP1, KATNAL1, NDUFC1, PSMB1, RFWD3, USP5, NOP56, HDAC1, EIF3I, RNH1, DHX15, CAT, IDE, MLF2, CRIP1, H3C2, APRT, SAE1, ACP1, CYFIP1, ARHGEF19, HSPA8, RAB12, MRPL51, UTY, LPIN2, TRUB1, CDC6, IQGAP1, NPLOC4, BZW2, LRPPRC, AFMID, UBB, NME1, MCM6, HDAC2, CARS1, ILF2, SHTN1, PDHB, CDC123, ATP5F1C, STMN1, CDC37L1, TOP2A, CCT3, POLH, RBM14-RBM4, LSM4, CCNB2, CAD, DCTN2, TYMS, TIMM50, GSTO1, OXR1, PFDN2, MRPS22, SNX32, EIF5AL1, ATP6V1B2, SCO1, NDUFA6, BAZ1B, CFAP20, NCAPG, GOLGA3, CENPW, STARD4, HNRNPDL, UBA1, H4C4, MYL12A, GDI1, WDR36, CAPNS1, WTAP, ALDH9A1, ZNF771, RRAS, GTF2H5, MRPS23, SLIRP, SMCO4, H2AC25, APEH, AARSD1, SCAND1, MCMBP, FBL, DLGAP5, ACSL4, FLII, CAPN1, COPE, PSMC5, PGM2, HSPA4, SERBP1, FUBP3, DIP2B, ANXA1, CNDP2, TRIOBP, AGPS, PSME1, NMT1, PPP5C, MCM7, H2AC12, PSMC3, NACA, U2AF2, NAP1L4, PSMC4, LARP4B, HNRNPR, ZNF547, ITPA, SLFN5, GAPDH, UBAC2, NDUFB3, NUDT5, NFYC, NFIC, HSF2, SCRIB, CTNNBL1, HARS1, AKAP8, KDM4A, UBA2, LIN7C, TCF7L2, ATP6V1A, BAIAP2, ANKRD17, TMOD3, EWSR1, NUDC, ADGRL4, ECH1, TRIM28, MCUB, COQ10B, SF3B6, PAPSS1, KDM3A, AZIN1, RAB3GAP1, MAPK1IP1L, BPNT1, CCNJL, ELF3, KDM3B, PLRG1, FASTKD2, ATXN10, EPB41, MRPS18B, WDR76, DCAF7, ATAD2, PRRC2A, ACOT7, HSBP1, TARS1, SHCBP1, GFUS, SMARCA5, UBE2V2, KCTD5, GPI, NECAP1, ALDH1A3, CTTN, GLRX3, ANKHD1, GSN, PLK1, SLTM, HNRNPA1L3, ARB2A, MAP1LC3B2, PRDX2, CPSF3, FMNL2, SMARCC1, MARCHF7, NCAPD3, MDH1, EIF3A, SIRT7, BYSL, SEC13, AAMP, NOP10, UBC, CELF1, MRPL47, RPL36AL, PGM1, XRCC6, JMJD6, PPIA, NDUFA5, SF3B1, ETFA, THRAP3, CYB5B, ZNF207, HSPD1, KHSRP, EDARADD, IMMT, AP1G1, DUSP5, EHD2, GTF2H3, C14orf119, LRRC47, PHLDB2, NUMA1, S100A4, SLC25A4, PPIF, ACADVL, ECT2, CDC5L, ATP5IF1, ATP6V1E1, NUP93, H3C12, DFFA, RPA1, EIF3M, MYL6, LONP1, LAMTOR5, BCL10, DDX23, SLC39A11, DNMT1, SAT1, MISP, CAPG, GDA, PSMD2, CSNK2B, WDR46, HK1, ANKRD50, NRGN, TEX36, AIFM2, CA2, GHR, G6PD, TPM4, MAP2K3, CYC1, AP1S3, NFKB2, BLVRB, DLD, ATAD3A, DHX9, RTKN, HMOX1, ACTB, PRPS1, DDX46, DTWD2, SMC3, TLN1, RBM25, SF3A1, NDUFS4, MRPS35, ATP5F1A, ELAC2, GNAI1, H2AC20, PARN, ROCK2, RCC2, SPCS1, GADD45GIP1, UBE2E1, ESCO1, VAPA, FMC1-LUC7L2, CDC37, PDCD11, MCTS1, CPNE3, RBFOX2, PSMA5, DDX42, DCTN6, TXNL1, HNRNPU, VPS29, CAVIN1, IDH1, ARCN1, IMPA1, RHPN2, SQSTM1, UQCRC2, BEX2, ALAS1, SRSF5, GLS, RAD23B, ACTR2, RPL12, CSDE1, S100A6, DCTN4, SPAG7, PDHA1, EIF4A3, MOB1B, PPP1R7, NAA20, GSR, KLF10, S100A10, PKP3, NOP16, PPP2R2A, PFKP, MAGI1, RPL8, TANK, GADD45A, MED13L, GRHPR, ZNF24, DYNC1H1, ACLY, TMEM116, TUBB4A, SRSF6, PDCD4, EHD4, UQCRB, STK26, MRPL3, HSP90AB1, CFD, SART3, SMARCA1, ELP2, MRPL15, MAGED2, DCP1A, TXN, CETN3, KLHDC8A, GOT1, HDLBP, PJVK, BUB3, RNF181, GOLPH3L, PRDX3, EIF1, ERI1, LMNB2, TKT, SF3B5, PRMT2IP, SELENOF, RAB21, ATP5MC3, ANLN, TRIB1, ANKRD11, ADH5, CSRP1, NDUFA1, NUP43, P3H2, STIP1, TK1, MKLN1, HNRNPA0, ARGLU1, CKAP5, EIF5A, CTNNB1, TPM3, TUBB, POMP, CYCS, PSMB3, CDKN1B, EIF3H, CAAP1, ABCF2-H2BK1, MYOF, ID1, MAP4, DMD, PRDX1, ISG15, ATXN7L3B, PCBP1, CCDC12, BTBD8, PELP1, SIPA1L1, TPD52L2, FASN, MAOB, MARS1, TSN, CAPN2, CCT8, NAPEPLD, LTA4H, NOCT, TOB1, TSEN34, UPF1, GTPBP4, ENO1, DNAH6, ITPR3, FSCN1, SMU1, CNN2, UMPS, MORF4L1, TIMM17A, EIF4H, HPS6, GRAMD1B, MSN, YWHAZ, GARS1, PITPNB, PWP1, ME1, MRPS27, ZFP36, POTEE, MCM3, RASA2, UBE2Z, NDUFS1, NARS1, PRPF40A, SRCAP, CTR9, MAD2L1BP, UBA6, ASRGL1, TULP3, ARMC2, SNU13, ANXA6, H2AC6, TCF25, TWF2, SKP1, ANP32A, KRT8, EPAS1, PLEK2, SRSF7, SOD1, DDX3X, EEF1A2, LRBA, AHSA1, USP7, H4C3, SFPQ, CIAPIN1, DCUN1D5, RANGAP1, XPNPEP1, CBX5, NDUFB1, NCOA4, OAT, TNKS2, H4C2, CDH12, PRC1, SDHB, NAT10, FAM120A, DNAJA3, TRA2B, KIF2C, UTP6, ACAT1, ANXA11, MRPS9, SLU7, LUC7L3, CORO1B, APOBEC3C, COPA, ENY2, MDM2, GLOD4, IER2, FMO4, POLR2H, PLCB3, MYO1E, MAGEB2, PPP2R1A, PSMD4, MRPL32, HMGCS1, WDR18, ATXN2L, RAN, CLIC4, PGM3, LDHA, MTRFR

Column: 18_2025_5782_MOESM3_ESM.xlsx-overlap-Gene_Symbol
Genes (537): LTA4H, MRPL51, C11orf58, NRGN, NFYC, KRT18, BNIP2, EIF3E, AP3M1, ILF2, PSMB3, DNAJC11, DUT, CTNNBL1, SF3A2, KIF22, PSMC2, NDUFB3, PUF60, BPNT1, ITPA, C9orf78, PDCD4, SDHB, ANXA4, PSME1, VPS4B, NDUFC1, COX6C, ANP32E, DLST, CFD, ZNF771, ISG15, GTF2B, DAP3, BTG3, COX5A, ARL1, PALLD, RHPN2, EIF3I, RSL24D1, RPS11, ANXA7, CAPG, FAM50A, PRPS1, TTK, NDUFB6, PRDX2, XAB2, ASNS, FPGS, TSN, CCT8, NDUFB9, DSTN, MCTS1, MAGOH, PRDX5, PHLDA2, BUB3, SMOX, PRPF40A, PDLIM7, RAB1A, DCTN6, PPP1R7, PLEK2, CDC37L1, CKS2, HADHB, UNG, CLIC4, COPG1, NECAP1, OAT, NOSIP, MRPL47, MED25, WDR74, PSMB7, NDUFA1, UQCRC1, NUP43, XPNPEP1, MGST3, RUVBL2, MPHOSPH6, TPM4, NFKB2, PPP5C, MRPS28, HMOX2, LUC7L3, RIOK3, SNRPD2, NDUFS2, RHOA, MRPL22, PFDN2, PMPCB, CLIC1, YTHDC1, SLU7, CNN2, DCUN1D5, AFMID, ANXA3, NOP58, AAAS, CDK1, CCDC12, PES1, APOBEC3C, SMARCC1, DTWD2, TBCD, PJA2, COX4I1, PYGB, SNRPA, BUD31, SF3A1, SORD, EWSR1, PLRG1, HTATSF1, TERF2IP, PSAT1, NGDN, ARB2A, PDHA1, MTHFD1, GPKOW, UBFD1, COX7B, UNC45A, TFAP4, NQO1, NUP93, TRIP11, RAB11A, GNPDA1, CDC123, RFC5, TRPC4AP, PAFAH1B3, NDUFAF3, CHEK1, SOD1, HSBP1, ACADVL, IMPA1, UTP18, LMNB1, BAIAP2, SRSF6, GSR, RPL11, RPL36AL, SAP18, ECI1, KLHDC4, GLUL, SEC23B, SEC13, ECH1, HNRNPD, NME1, GSTO1, FARSA, ABHD10, RAB2A, NUDT21, FH, SERPINB1, TSLIG3B, GTF2F1, GRHPR, SDCBP, BLVRB, HGS, BLVRA, NANS, PARP1, DNMT1, NCAPG, USP39, CDC5L, MATR3, MRPL42, PSMB2, SHCBP1, SRSF7, RPS27A, STX3, VASP, GGNBP2, PSMA5, EIF1B, FAM162A, ACO1, AHSA1, RAB11B, TOP1, MRPL52, PLK3, GADD45GIP1, GTF2H5, GTF2F2, CAPN1, MTHFD2, PRDX3, GNL3, NDUFS3, ARHGEF1, SRRT, ID1, HPRT1, MAP4K4, NAA50, THRAP3, GLRX3, MRPS18B, SRSF10, PPP1R13L, ARHGEF2, PSMB6, CETN3, FOSL1, DYNLT1, SPAG7, SKP1, PGM1, BMS1, KPNA2, SLTM, PLIN3, BZW2, ACAT1, PDHB, DDX46, PARN, SLC25A4, ENY2, FBXO2, VAPA, NOAZFP, RAB21, UBE2I, PSMF1, MCM4, S100A6, LLGL2, SMU1, VTA1, KIF5B, MAGEB2, TYMS, GHITM, MYL12A, HLTF, IMPDH2, RCC1, WDR18, HMOX1, PNN, TCF7L2, SFR1, DPF2, POLR2H, CHMP4B, ESD, PFDN6, HDAC2, SCAND1, MORF4L1, RBM25, STK39, DGUOK, STMN1, FXR1, CYC1, SDHD, PKP3, ANKRD37, TP53, MRPL3, NASP, CDCA8, MOB1B, NMD3, TMOD3, ERH, LAS1L, FBL, DNTTIP1, PSMD4, TCOF1, HNRNPH3, HDAC1, MOB1A, AAMP, DDX1, RPL19, BCCIP, MRPL15, FLII, ATP6V1E1, NDUFS5, LSM6, PLCB3, DLD, PSMD13, PAPSS1, CPOX, PRMT1, XRCC5, AKAP12, AKAP8L, MYL6, ANXA11, NDUFA6, RAD23B, ARF4, MCU, CDC6, TXNL1, TSEN34, COX7A2, HSD17B4, GTPBP4, PSMD1, SUPT5H, HNRNPM, RHOC, SAT1, MAPRE2, EBNA1BP2, TRMT61A, RAE1, NUDT5, TXLNG, NDUFA10, DCTN1, WWC1, NDUFB1, ACADM, USP11, CAPZA2, SH3KBP1, CYCS, PPIA, HSF2, CALCOCO2, CRIP1, TK1, ME1, TOP2B, VPS29, AAGAB, TAF15, CPSF1, CORO1B, PDAP1, AP1B1, ACTR3, UBE2E1, NUDC, PTGR1, YBX1, CSNK2B, DDX56, POLR1C, IDH1, NDUFS4, ACP1, RANBP9, ACOT9, HSPA4, HMGB2, TCF25, ARPC4, DCTN2, GSN, CAPZA1, CUL3, RNPEP, ANXA5, HAT1, ALYREF, POMP, KGD4, STXBP2, DNAJA2, DPM1, OTUB1, UBA2, NDUFAB1, CPSF3, ADH5, MRPS23, EIF2S1, FHL2, SCRIB, PSMA7, EIF3M, UTP6, EXOSC9, SNRPD3, EHBP1L1, FIP1L1, GADD45A, SMC3, SYAP1, AGPS, AURKB, USP14, ESCO1, MRPS35, LIN7C, BAZ2B, HBS1L, VDAC3, HNRNPR, GSS, CAP1, NPM3, WRAP73, SKAP2, AATF, PPA2, JUP, AP1S1, BCAS4, LGALS1, CIRBP, NOLC1, MRPL32, PAICS, CLNS1A, ETFA, PPID, RPS27L, ECT2, RRAS, PSMC3, SLBP, RAD21, MAP1LC3B, MRPL40, PRMT5, KRT8, MRPL16, PARK7, PIGK, COX5B, HNRNPAB, BNIP3L, CYB5B, WDR76, CCNB2, GLOD4, NOP56, AP1S3, ABCF3, ATIC, DDX39A, SAE1, TRMT112, TXN, NUB1, MRPL19, RPL12, GBF1, UQCRB, SNRPB, MAOB, ACOT7, CENPW, GLO1, TRUB1, CPT1A, NPM1, MRPS9, PSMD14, PCNA, DNAJA3, LGALS3, ARG2, MARCKSL1, PSMB4, LRRC47, ARHGEF19, MAGED2, SLIRP, RFC4, UBE2V2, TRAP1, NUP37, UBB, CBFB, COQ10B, ANXA1, CAT, PYCR1, CCT2, VPS28, MGST1, RFC2, CCT3, MRPS22, POP4, ANLN, MAP2K7, OSTF1, TRIOBP, RPF1, MDH1, TAF1D, TWF2, RAB12, SRP54, YWHAE, PSMB1, NUMA1, NDUFA5, S100A13, PSMD10, ACTN1, NDRG1, NDUFA8, DLGAP5, S100A10, UBE2C
